Paper: PMC12227528 (part 2 of 3)
Source: Rummagene, which extracts columns of genes from supplementary tables. Genes are given as human symbols even where the study used another organism, and not in the table's order.

Column: 41467_2025_61184_MOESM7_ESM.xlsx-bulk_vs_snRNA-gene
Genes (1163): ZNF516, TAB2, WWTR1, UBTF, DYNC1H1, GALNT13, LRRC8B, RAVER2, ACYP2, PPP1R14C, PDE10A, UBR2, FUBP1, GPX4, SLC38A5, MOB1A, RGS5, GPR137B, BCAT2, CRYZ, BDP1, FAM78B, ERLIN1, XPOT, FSTL4, SLC5A6, SRGAP1, AMOT, GABRB2, GPR4, EPB41L3, SLC35D4, CDH20, HSPA1A, CCND2, SERPINE2, XPO1, PIP5K1A, AFF4, COL4A1, WASF2, SLC44A5, TNFSF10, KCNS3, ADD3, USP32, KLHL24, ADAM10, BCL2, ATP10A, CCDC85B, PDS5B, PTPN2, CBFB, STAT3, BACE2, CCT3, KCNA1, ATP1B2, HIVEP1, BTG1, TNFRSF21, GABRB1, GLI2, PDP1, CIT, OSMR, TMEM117, NDUFB1, SLC4A8, EDN3, PARP14, PLXDC2, PDZD2, SFPQ, RRBP1, RGS20, PRICKLE1, FAM120B, SELPLG, ABCC9, ZNF782, ZNF385B, PIK3AP1, SPOP, ELP4, ERCC6L2, PRMT2IP, SLC25A4, ADK, ALK, KCNMA1, BMAL2, EPS8, FNDC3B, SOX9, FAR2, GALNT10, ZNF430, PLEKHG2, NR3C1, B2M, SNCB, RNF169, ROCK1, SLC24A4, ATOSA, ALDH1L2, CRIM1, FTL, C1QTNF4, NEK10, PTOV1, NT5E, DCLK1, SLCO4A1, CD163L1, ZBTB7C, CALCOCO2, RASGRF1, GNA13, PAM, TMEM178A, PID1, CACNA1A, SMAD5, SLC38A1, ANKRD10, UBC, CLOCK, TASP1, TUBB2B, NETO2, MTMR2, ST6GALNAC1, TPD52, DUSP6, PIK3CA, TBC1D1, DIAPH1, VIPR2, EFR3A, GKAP1, ST8SIA5, SCAMP5, ALPK1, VWC2, TAF1D, NCOR2, ADAMTS8, TUBA1B, MAP4K2, USP6NL, COXFA4, SAMD12, BLTP1, PRDM1, CRH, KANK3, ABCC5, SLC25A32, AMN1, PCSK5, SBNO2, ARK2C, HERC1, GPR158, ST8SIA1, TNFRSF10D, LYN, AFF1, MAGI1, FXR1, ZFAND2A, VCL, PFN2, ACTN4, C4orf50, UHRF2, NGEF, SLC2A12, ALDH7A1, RERGL, LHFPL2, FYN, CLIC1, CSRP2, IQSEC1, RHOBTB1, SH3KBP1, NLRC5, SCIN, GRAMD1A, MEGF6, JMJD6, ITGB5, PLSCR4, GABRB3, COX6C, RAB6B, TCF12, LSR, RGS7, MORC4, OPHN1, CTTNBP2, RIMKLB, IL1RAP, NFKBIZ, ITIH5, TBL1X, ATXN1, PIN1, KCNK1, ZNF766, BCAM, GSG1L, SPIN1, DNAJB6, CALCRL, TGFBR3, SAMD9L, RYR3, TTLL11, COXFA4L2, STARD8, KCND2, ABCA10, TRIM22, LYNX1, SLC11A1, PSMG4, STIP1, BCL11A, NUFIP2, TESPA1, ABI1, SPP1, SRSF3, GOLGA8B, AIDA, SDCBP, C17orf67, ZNF407, TTBK2, SNAP25, ARL6IP6, SYT15, MYO10, PPP3R1, GAP43, ACSL6, IGF1, PAK2, CERS6, CDHR3, RUNDC3B, CTBP2, CEBPD, PRKAR2B, INF2, PAMR1, ADH5, GDAP1, ECE1, IKZF2, VTA1, RPS6KA3, GSE1, PCSK1, TRIM9, LZTS1, SRSF7, FRMPD2, PARD3B, HIF1A, BDH1, NUCB2, TNPO3, EXOC2, PON2, KCNE4, GRM3, KAT2B, EBPL, ZHX2, PALLD, CACNA1D, PCDH11X, FRMD6, PRKD3, EML6, EPHX1, SOD2, SERTAD1, CNN3, MRPL33, SLC1A3, GPC5, RIGI, DLGAP3, KIDINS220, ZNF385D, THSD1, DSE, SMAD1, ATP1B3, MCF2L, PCSK2, ADAMTS9, FMNL3, BNIP3L, MYO16, PFDN1, RPS2, PTK2B, LDLRAD4, NAP1L2, DDIT4, PRKG1, CADM1, OXR1, TNK2, KCNJ3, YAP1, LAMB1, MID1, EIF4G3, NFIA, OSBPL11, OSBPL3, ANKS1A, PGP, LGR4, ENSA, FTCDNL1, CCDC141, ZYG11B, RANBP3L, RBM20, ADAM22, PHTF1, UBE3A, ELAPOR1, PELI2, RAMP2, SLC24A2, TIAM2, SH3PXD2B, PEX5L, MXD1, RAB3B, ENO2, TMEM51, INPP5F, CACNB4, TMX4, PIP5K1B, RNF217, SYT12, WWP1, PDE8B, OST4, IGF2R, ANKRD33B, SP110, PHF21A, UNC79, SKIC3, RARB, ELAPOR2, PKIG, RNLS, NRIP1, CCDC3, SLC5A3, RAB11FIP2, ZFPM2, P4HA2, CD93, DGKZ, GNA12, LHX2, LRRC58, PRPF3, ENPEP, ATF7, SNX32, OTUD4, ZBTB37, TMEM245, PAPOLA, CDK14, FAM81A, BMP2K, CFLAR, TP53, SMAP2, FGF13, TOB1, ZNF804B, KNDC1, LRP8, SFI1, TXNRD1, TKT, DDRGK1, CDC14A, NDUFB8, FSTL1, AP1S2, THAP2, TMEM47, CYP4X1, SNRK, DPYSL3, SUSD4, ACTN2, HECW1, CAMK1D, SBF2, FAN1, CDIP1, MT1M, SLC35F5, LPP, N4BP1, WBP1L, NMT1, TMEM255A, SLC4A4, PLXNA2, ARL17A, HCRTR2, DTD1, PGR, TEAD1, BEND6, OBSL1, CCSER1, CD59, ZFP36, GPRC5C, B4GALNT3, HOOK1, SERP1, DCP2, TESC, CCNL1, NKD1, NEBL, HS6ST3, APBA2, LAP3, LRCH2, CPLX1, GOLM1, FHL1, SLC35F3, CORO6, ST13, SLC2A5, WLS, TRAF6, ATRNL1, CLK4, MAP2, PERP, RBMS2, C2orf69, TTC32, LY96, SAT1, LRP2BP, GUK1, PPARGC1B, GRIN2A, NIPA2, BCAS2, KLHL1, SNX22, CRKL, ABCA9, MARK3, FNBP1L, HLCS, PYGL, CIRBP, DNAJB1, NKAIN3, TLR2, HAPSTR1, LIFR, MPPED2, R3HDM2, SENP7, COL4A2, COL25A1, ZFAND3, SLA, CBFA2T2, TRAF3, SH3GLB1, TRMT11, ANKRD36C, ASAP3, RHBDF2, PER2, UNC80, OSBPL10, TRIM16, ANO6, SYNJ2, ATP2B4, TIMP2, FMN1, SLC36A1, FGD4, HOOK3, EML1, KCND3, ZNF124, TSGA10, ST3GAL3, TTC21B, INO80D, RBM3, FAT3, HLA-A, HSPD1, CD34, PITPNC1, AP3S1, SCAI, VMP1, DNAJA4, UBE2H, HERC3, PPP1R15A, MICU3, NF1, RASAL2, ZMYND11, DHRSX, NREP, SNX31, ZNF680, SYNDIG1, KDM6A, TBC1D14, STXBP5, GOLIM4, LRP1, CANX, PARVA, SGIP1, CABP1, RIN3, BBX, RPL17, TBC1D9, EDN1, ZBTB20, TRUB1, SYNPO2, RAPGEF6, TARBP1, RGL3, KCNB1, SKIC8, APOE, RHOQ, EGLN3, PDE7B, UXS1, ANKRD46, SESN2, IGSF21, ATP1B1, TBC1D2B, ARPC1A, SLC9A9, PHF14, FLT1, ETV5, FLNA, RALGAPA2, PXN, LZTS3, S1PR1, RFTN1, VSIG4, GABRA5, ZNF98, DNAJB4, PPM1E, NDUFB2, MACROH2A1, UBXN7, PPP6R2, MTHFD1L, PLD5, CDH22, HNRNPF, SLC9A1, NET1, DYNC2I1, HSPB1, RHOBTB2, AFF3, SAMD5, BMPER, IST1, ANKDD1A, MYL12A, GLIPR1, MARK1, TET3, YJEFN3, CAMK4, MACF1, SOHLH1, IFITM2, RNF114, HEYL, RBM47, FKBP8, KIAA1217, SLC6A1, PRKAG2, SHC1, C1S, LONRF1, GRIA3, CLEC2L, OMD, FAM161A, FGF2, PARP8, ACVR2B, PRRC1, YWHAG, SFMBT2, GRAMD1C, DCC, BCAS3, ELK1, FAM171B, FCGR3A, CHST11, UBE2R2, IGFBP5, TMEM160, P2RY13, EVL, MPZL1, ACSL5, SOCS3, CHPT1, KCNC2, ARC, PRMT8, MPHOSPH8, USP3, CUL1, IGFBP7, EHBP1, YBX3, RBFOX3, KMO, CCDC57, CYP26B1, PNMA2, GABRA2, PDGFC, GALNT11, MICAL2, POU3F2, MYO1B, FOXO1, PCID2, KCNQ3, MTMR10, TMEM176B, TLN1, NEDD4, STX7, PDE4DIP, SPINT2, ASTN2, VPS36, NHERF2, PTN, GABRG3, TRIB2, SUSD5, RCAN2, ZNRF3, IRAG1, RAB15, MSI2, HS3ST1, ETS2, ABCD4, ZFHX4, HGSNAT, KLRD1, SOX6, COL9A1, PNPLA8, SUCLG2, RAB8B, TNFRSF1B, IFI6, IFI16, SMIM12, USP12, SLC16A14, MGAT4C, GRB10, EPHB6, CD320, SQSTM1, IRAK3, MAP3K8, AHCYL1, OTOGL, JAK3, BSCL2, SNAP23, TTC39B, GLCE, RELL1, RIMS3, DGKE, ITM2A, NPY1R, DYNLT2B, STK3, SLC38A11, ATOH8, ERICH1, TMOD3, GALNT14, COL24A1, PRELID2, SNRNP48, TMEM167B, STOM, EYA1, PNRC2, UBASH3B, P4HA1, TOR1AIP2, ATRN, CBLN4, FAM135B, CHORDC1, ABCA6, ANKRD17, TMT1A, SLC16A2, ACSS3, LIMK2, TRPM2, SCN1A, HERC2, ASPH, DENND2C, FKBP4, OSBPL6, TP53BP2, STON2, PPP2R5A, H2AC6, KCNB2, LSM11, DNMT3A, PTPRM, ZNF83, SRRM4, ADAM23, BAG3, ABCA5, HBP1, NOVA1, NEK6, CCDC117, LTA4H, ITPR1, NEU4, ZNF365, PEA15, PCMTD2, KCNN3, FBLN7, MYO5B, PTPN1, PGK1, ZNF471, RGS4, SCYL2, ANKRD55, SNX25, ZC3H12C, LBH, ACO1, KLF9, SPATA13, NECAB1, HINT1, QTMAN, VPS53, UPF3A, MT1X, CNTNAP2, SULF2, CACNG8, CORIN, RIMS2, ZMAT4, TYW5, C1R, HDAC9, SCG5, ADTRP, ARHGEF7, RPS19, CERK, SLC2A11, SMYD2, EXTL1, ALDH1L1, SYN3, ITPKB, ITGA9, H1-10, PEG10, AZIN1, PPP3CA, TRPC3, TGFBR1, STARD4, KIAA0408, TJP1, SMAD6, SWAP70, SERTAD2, GNAI2, CAMK2N1, CDH12, RGS12, SGCD, FNDC3A, FOXS1, NDUFB5, HUNK, CSRNP3, UBXN2B, UBR5, BANP, KLF6, ADCYAP1R1, NEO1, ARHGAP26, CA4, CAMTA1, PCNT, CPNE3, NR1D1, RNF112, ENO1, PTGER3, DENND1B, TRIM69, ZMAT3, SGK1, AK3, MAP3K13, OPA3, SERGEF, C11orf96, PLSCR1, MAMDC2, CA11, PPM1H, FES, SLC7A8, KANK1, SLC22A10, PHKB, ACP6, HLF, HPRT1, ATP2B2, PLCB4, TBC1D4, PIM1, SORL1, REM1, AKT3, MPPE1, LEPR, RAP1B, TLR5, STK39, ABCG1, HIVEP2, AHI1, NCALD, RNF11, TRAPPC9, SOX5, TANGO6, CORO2B, CACNG2, IL6ST, REPS2, HCN1, UBQLN4, WAC, ZMYND8, CPT1A, HSPA1B, TLR4, PARP9, KIF5C, HAGH, OTUD7A, TTLL5, GALNT2, PLXNA4, ULK2, LRRC17, PHYHIPL, CALM2, RAB21, IGF2BP2, RPL13, CACNA1G, CMSS1, TET1, PRKAB2, ESRRG, RIOK3, NRXN3, ROBO3, SPRY4, ABCA1, EGR1, DACH2, LRRC3B, SMURF1, PTGDR2, COX7A1, CDC27, IL4R, METTL25, SORCS1, NIPA1, PLCL2, TSPYL1, SCFD2, CSTF3, CYRIB, HOMER1, MAP1A, ITGA6, CEBPB, PPAT, DNAJC10, TRERF1, KCNIP3, PTAR1, ARHGEF26, MCF2, CLMP, GALNT7, DNM3, CAMK2A, FHL2, RAE1, HERC4, SLC11A2, NAPB, ZFP36L1, NEUROD6, LGALS3, ENTREP2, GOLGA8A, PARD3, FCGR1A, FZD4, PABPN1, RBM12B, TULP3, CADPS2, RASA1, SCD5, ADCY10, CXXC4, NTN4, MAP2K4, MT2A, KCNN2, RASSF8, RHOBTB3, PDK3, ADAMTS1, ATP1A2, NPNT, UBE2E1, TYRO3, B4GALT1, PLEKHA6, PALM2AKAP2, PSAT1, FRK, BRINP3, NID1, ATAD2, ITGAV, NUAK1, ISM1, PPIP5K2, STAT4, ABCG2, HSPA12B, CRISPLD2, PTPRE, PABPC1, IRF9, DOCK4, MYT1L, UQCRFS1, RAB31, IFIH1, MITD1, RNASET2, CASP4, PRKCE, RABGAP1L, LDLR, MTUS2, NRN1, DDX60, KAT6A, ARRDC3, OPRD1, STAMBPL1, CITED2, IFITM3, NT5DC1, PTGES3, USP33, NLK, ARHGAP22, TNFRSF1A, NAP1L3, NQO1, TIMP1, CCPG1, FOCAD, HIBCH, PLCB1, SELENBP1, CDC42BPA, ACSL3, GABRE, ABLIM2, CHSY1, ARPC1B, ZNF438, BRINP1, ARHGAP5, EEF1A1, DPY19L2, BCL6, N4BP2, ZBED5, G3BP1, PML, GPR149, INTU, FAM131A, OCA2, DDHD2, TPI1, SYT10, GGT7, ICA1, ITFG1, TYMP, TESK2, TBCD, TUBB6, FAM107A, TMEM14B, PRKCB, TM4SF1, ARHGAP20, MXRA7, SNED1, KCTD1, POLR1D, CARHSP1, HIGD1B, CYSLTR1, PPP4R2, DCAF6, CLEC14A, PLA2R1, ACAT1, SLC8A3, PARP12, CCDC136, TRAPPC6B, SYT17, ABHD3, COL16A1, RPLP0, DCUN1D4, ZNF641, SLC1A2, ST3GAL6, BAZ1A, SMOC2, DPP6, SIK2, DOK6, SETBP1, RMDN2, ZNF675, TBL1XR1, MORF4L1, GPCPD1, PELI1, TOX3, RPH3A, DTNA, ANKRD28, THY1, KIAA0825, MANBA, SPECC1, MIF, BCL10, ADAMTSL1, PALS1, TAMALIN, ATP6V1E1, ALDH2, FCGR2A, LRIG1, COG5, ZC3HAV1, HMGN3, AHCYL2, LIMS1, RUNX1, ORC4, FUS, GLIS3

Column: 41467_2025_61184_MOESM8_ESM.xlsx-all_org_TF_targets-TF
Genes (26): FOXG1, NR2F1, EMX1, JUNB, MEF2C, CTBP2, CTNNB1, SMARCA4, BACH2, FOS, NR2F2, ID3, XRN2, HES4, EWSR1, BCL11A, MAFF, TRIM24, TCF4, LHX2, JUN, USF1, FOXP1, DLX2, HMGN3, SMARCC1

Column: 41467_2025_61184_MOESM8_ESM.xlsx-primary_TF_targets-TF
Genes (22): XRN2, USF1, TCF4, JUNB, BACH2, HMGN3, CTNNB1, JUN, CTBP2, LHX2, TRIM24, SMARCA4, MEF2C, HES4, BCL11A, FOS, FOXG1, EWSR1, FOXP1, NR2F2, SMARCC1, MAFF

Column: 41467_2025_61184_MOESM8_ESM.xlsx-primary_TF_targets-gene
Genes (950): LDLRAD4, TRIM14, SESN3, ACO1, UMAD1, ATP10A, WSB1, SSBP2, GSK3A, ZCCHC14, PCED1B, ATAT1, NSL1, KAT6B, PARP9, ARHGAP35, KAT2B, HHATL, METTL9, RPL4, FANCC, C1orf21, UBR2, KCNN2, MAP3K5, PACRG, RBM15, H2AZ2, E2F3, PPP3CC, MPP7, PRNP, PIAS1, PAPOLA, ACTR3C, AK3, CARS1, ASPH, SNAP23, PDE2A, KHDRBS3, SNX31, CYLD, TMEM65, ADRA1B, CBFA2T2, GAB2, UBR5, PPP6R3, UBQLN1, PACS1, ACSS3, ZNF10, TAOK1, TIAM2, NCOA1, MMP24, BAG4, ARHGAP12, ITSN2, UBE2H, USP6NL, LPP, RAPGEF4, LIN9, FOXP1, RASSF4, CAP1, ST3GAL6, OSBPL10, BCR, FYN, PLEKHA1, PEAK1, FOXO3, MTPN, SULF2, PAFAH1B2, PDS5A, ZFAND5, EFR3B, DDIT4, THRA, SUPT20H, PNRC2, PPIL6, PARP8, NRP1, EPB41, ACYP2, PLCL2, UBE2Q2, MYLK, GPSM2, HES4, ARHGEF12, ELL2, SOS1, ARL15, R3HDM1, ARHGAP22, EDEM1, SMAD3, PTPRK, GPRIN1, ATP8B1, PRICKLE1, GSPT1, XKR6, HSF4, AKNAD1, ZBTB1, LMO4, ELF2, FNIP2, TBL1X, NFAT5, ATP2C1, STXBP3, RTN4RL2, FRMPD2, SOWAHA, TRIM9, IL6ST, CREBRF, LAMB1, CDC14B, EWSR1, R3HDM2, CA11, POLR1D, MKLN1, TRAF6, HYCC2, SESTD1, ARK2C, LRRC8B, LZTS1, KIAA1671, ITGA6, INTS2, PHACTR1, DAAM2, RNF144A, SPATS2L, DDX19B, SRGAP3, G3BP1, GRK5, P4HA1, SCAPER, WWC1, SERTAD2, RAC1, FRMD6, N4BP2, MYO1B, SUSD4, PIP5K1A, SESN2, USP25, PHTF2, CCDC57, IGSF9B, NAF1, ARHGAP10, PRKAB2, GAB1, ANKRD13C, RHOBTB3, GIGYF2, ALDH7A1, TTC39B, DNAJB1, EEF2K, SUPV3L1, RALGAPA2, WDR82, ANXA11, MORC4, TOB1, HELZ, TANK, STMN4, TLL2, PAG1, PTPN2, CSGALNACT1, ZNF438, CPD, SMAP1, FMN1, CDHR3, ZNF365, ZNF709, PLSCR4, CCDC50, HRH1, PPP2R5A, TOP6BL, PRKCB, ASAP3, BCL6, RIOK3, RIN2, CFAP70, CEP128, KIF13A, SRGAP1, ELAPOR1, MARK3, PLSCR1, ZYX, PCMTD2, ST8SIA1, ST3GAL3, TSLIG1, RAB3GAP1, NUB1, RNF114, GPCPD1, C11orf68, EXOC2, INPP4B, NARS2, ZFPM2, EEF1A1, ALDH1A2, ST6GALNAC3, LYPD5, IGF1R, ARHGAP32, RGL1, HNRNPF, DNMT3A, GNAZ, CEP57, RIMS3, SERP1, ST3GAL1, SETD5, MAPK6, SOX4, PRRT1, RNF11, ARL5B, MTMR10, SLC25A33, PER2, NAA35, AZIN1, TYRO3, TUBB4A, LINGO1, DPYSL3, HSPA4L, RAD21, RBL1, VGF, GINS3, TUBA1B, RNF130, SPRED2, PRKAG2, EPM2A, ACVR2B, UPP2, PTPN9, PARD3, MAST4, ATP8A1, ZNF516, ARID5B, TRIB2, ITPKB, IRAG1, XPO1, CPSF6, MICAL2, CSRP2, BCL11A, PPAT, STAT3, RSRP1, ANO6, HMGN3, CLASP1, NR1D2, UTRN, FHOD3, IFI6, LAMA2, PELI2, TIMP2, ST6GAL1, SHROOM3, ACP6, UBR1, MAPK1, SLC25A28, NREP, MFSD11, L3MBTL1, SNCB, PRKAR2B, TTC33, NSMF, RAPGEF3, CDH11, GNA13, FBXO34, SPATA6, TAMALIN, FAM107A, RYR3, JMJD6, HIVEP2, PLEKHA8, WWC2, YPEL2, ANKRD46, ZNF704, PPP4R2, DOCK9, BNIP3L, SGSM1, DUSP18, STIP1, ZNF518A, RAPGEF1, CWF19L1, ZDHHC14, SLC38A1, SHOC2, RTN4RL1, TFDP2, PPCDC, SLC35D4, MAP4K3, CCDC7, PLEKHA6, SOX9, HERC4, PTPRS, SKAP2, SORT1, TSPYL1, IRAG2, SH3RF1, SPMIP6, CDIP1, CRYZ, GLCE, PRELID2, PHKB, CNST, PLXNA4, TPST1, SSBP4, KIZ, NDRG2, FOXP2, HSPB1, RASGEF1C, USP47, EML5, ZNF235, TRAF3, CANX, SOS2, FNDC3B, PPP2R1A, NOVA2, FLCN, SDCBP, TULP3, SHC3, SH3RF3, LIFR, USP45, TCAIM, GRIK4, MORF4L1, NUDT4, BACE2, MYO9A, CEBPG, COTL1, IRS1, FKBP8, IL1RAP, HIPK3, MT-ND5, MSI2, H1-0, SCAI, PDCD4, CTNNAL1, EGR1, GALNT9, YARS1, HGSNAT, HRH3, NCOR2, LEPR, LIN7C, CHERP, APBA2, SHQ1, SEMA3B, PLCB4, SYN3, OGFRL1, ZNF706, HP1BP3, PTGDS, SPRYD3, NDRG1, TJP1, HNRNPC, FHL2, PCID2, NR3C1, GAP43, UBE2R2, EPM2AIP1, ZNF83, AMN1, DLGAP3, ZC3H12C, PPP1CB, HNRNPH3, CPEB4, TMEM245, SERPINI1, ATXN7L1, ZBTB18, IDS, DENND4A, ADTRP, WDR19, RAB31, FER, PPM1K, COL16A1, WASF2, CSNK1A1, RAB21, SYT12, NRIP1, CRIM1, FAM13C, MAGI3, GNAI2, HSPH1, PHACTR2, RASAL2, CCP110, ACACA, WASL, NPHP3, ANKRD12, PAM, XYLT1, FAM168A, TOMM34, ATXN1, GABPB1, ALKBH5, DPYSL2, LRRC37A, RSBN1, GPR137B, PABPC1, PGM2L1, TTYH1, IKBKE, MAP2K6, PEG10, DLG4, PPIL4, CCND2, TRAPPC9, IWS1, SLC5A3, QKI, HOMER1, KANSL1L, RPL37A, SLIT2, TTC28, CSTF3, FAR2, JAK1, ZFYVE28, DYSF, DCAF5, TMTC1, EBPL, DDRGK1, EIF3E, FBXO11, CDKL1, GLG1, CRELD1, FAM89A, NUDT21, SLC4A5, FKBP4, OTUD1, PSME4, CEP70, EPB41L2, DNAJB4, NPAS2, TIAM1, TYW5, CKAP2, RHOT1, HAPSTR1, PDE7B, PRKCE, ADAMTS3, NIM1K, WWOX, BACH2, BCAT2, TSGA10, ARHGAP20, TSHZ1, ITGB3BP, RASGRF2, BAALC, HIP1R, ZNF638, JARID2, TICAM2, MALSU1, PTPRR, EPS8, NRN1, SHC1, IRS2, ARNT2, RANBP9, DENND5B, CDK17, NEURL1, TRIO, NCOR1, LGR4, RNF187, GRAMD1B, ARMC9, RPS6KC1, ZHX2, GBE1, PEA15, NEK7, EML6, LRRC58, ROBO3, AIDA, H1-10, SLC39A6, USP3, FBXO2, SLC17A7, KLF13, PSD3, MAN1A1, SMARCA2, RNF149, G2E3, ACSS2, PLS1, ATP2B2, PCBP1, TUBE1, ZNF407, RAP1GAP, SNRNP70, TSPAN18, UBA5, USP2, AKAP10, ATAD2, DLC1, LRRC37B, BANP, DSE, CDK5R1, CRBN, MTHFD1L, PDZD2, CFAP61, DIP2C, NMT2, MNAT1, USP28, SETD7, FAM184A, FTL, ANKDD1A, TMTC2, WAC, ABLIM2, ZNF207, ZCCHC8, RNF150, DIP2B, SREBF2, MOB1B, SGK3, ZFP36L2, SLC35E3, RAB3IP, BLOC1S6, GPC1, CABP1, FAM53C, SON, KIAA1217, SYN1, PNMA1, PDK3, BMPER, LGALS3, MBNL2, CORO2B, FCHSD2, DSCAML1, CRKL, ZNF587, YWHAG, CACYBP, P2RX7, ZMYND8, ADAMTS8, SUGT1, CCPG1, KLHL29, BAG3, ATP1B2, CHD2, SOD2, NT5DC3, CHPT1, TMEM167B, DTNA, TNPO3, CCDC62, RNF169, PPP1R10, NUP107, UNC79, CACNA1G, HIVEP1, RAE1, NEK6, WWTR1, PALS1, KDM6A, UBXN2A, CARHSP1, ETV5, TET3, SIK2, MAP4K4, NFIA, SEL1L, CFAP43, HSP90AB1, STARD13, SAMD4A, ADAM32, SYNE2, FNBP1L, CREB5, KCTD1, HIBCH, ETV1, RARB, KCNMA1, MTUS2, HSPA1A, SMAD1, PSIP1, FRMD5, SLC2A12, ZNF766, TYW3, TCF12, CACNB4, UBE2E1, GSE1, PGAP4, FSIP1, RUFY3, OTUD7B, C17orf67, MED13L, TRIM16, NR1D1, ROBO1, MAN2A1, PDZRN3, PALLD, GLI2, VAV3, FGD4, FARP1, CLMP, CPNE4, VPS53, ICA1, SYNJ2, SEMA5B, GABPB2, EFCAB13, ZBED5, MAP4K5, CIRBP, B4GALT5, PRKCI, PTPRE, ENO1, HSPA13, SPIRE1, LCOR, PRPF3, DLG5, TRNAU1AP, PDIA5, MTERF1, UBQLN2, PBX4, ARRDC3, MAPK14, BCAS4, P4HA2, SFPQ, ARL5A, FAM161A, AVL9, RASGEF1B, ITGAV, PPP1R12B, ZBTB20, PLK2, FAT1, HECTD2, MT-ND4, SULF1, RPH3A, GPRIN3, MMP17, PLCH2, SCYL2, ZBTB7C, TTC39C, MT-ND4L, OSBPL9, FCHO2, MCC, TSHZ3, MTCH1, PELI1, SH3PXD2B, ST13, RASGRF1, RAP1GAP2, MPPED2, CTNNA1, PICALM, CNN3, UBE3A, SORBS1, MICAL3, TSC22D3, ECE1, OSBPL11, CMIP, TPK1, ZFP36, TENM4, SEC24D, DOCK4, DFFA, USP33, FXR1, CNBP, ETS2, TBC1D1, RASSF3, ZNF770, IST1, RPS6KA5, KMT2E, MMD, DNAJB2, MED25, SPOP, NFKBIZ, THAP2, RAB8B, FSTL4, PRRC2B, YJEFN3, PTOV1, TARDBP, INF2, PSD2, DPM1, COL26A1, AKAP13, HSPA1B, FHIT, CWC27, ANO8, SECISBP2L, TESK2, SPRED1, PER3, TAF3, INTU, VCL, SIAH2, TPD52, PURB, KIAA2012, TESC, ATG7, PCGF5, ADAM10, HMBOX1, DGKZ, ADCY2, ADCY10, SRRM2, CYP46A1, STAT4, SBF2, SUMO3, SEMA4A, SERINC5, CCDC92, CDKN1B, CCDC146, UTP23, ALDH2, SNRNP48, PLAGL1, C5orf24, ARC, SLC4A8, C1orf115, B4GALNT3, YPEL5, GRID1, FEM1B, PTPRO, SDK1, PLXNA2, TEAD1, PRKCH, MXD4, CCNH, GAN, KLF7, CALCOCO2, KIRREL3, DNAJB6, RBPJ, ZBTB16, POU2F2, NTM, LDLR, MAPRE2, DLG1, FRYL, ARL4C, PSAT1, TEF, SLC39A11, USP11, FAM120B, ANKRD33B, ALDH1L1, MBNL1, ROCK1, AFF1, PXYLP1, CDH22, SLC44A1, OSBPL1A, MATCAP2, ARHGAP26, TDP1, DBP, IQSEC1, ETV6, EIF1, RFTN1, PABPN1, TLE1, SRPK1, LIMS1, PRDX6, DNAJA4, PIKFYVE, TRIM69, DGKG, RASL10A, HLF, CTBP2, ARHGAP5, MAPK1IP1L, HDAC9, NR4A1, BBX, ZNF451, CFLAR, TOR1AIP2, STARD9, DCP2, ADD3, YAP1, OSMR, ACVR1B, C9orf85, EGLN3, UBQLN4, PHF14, SESN1, CAMK2G, CCDC117, AHCYL1, KLRG1, CDC42SE2, DYNLT2B, NF1, CDC42BPA, BTG1, FLNB, MRPS6, TARBP1, HNRNPLL, ARL6IP6, NPHP1

Column: 41467_2025_61184_MOESM8_ESM.xlsx-RGC_TF_targets_in_Primary_Neu-TF
Genes (33): LMNB1, SAP30, LHX2, ETV5, FOS, SMARCC1, CTCF, ZC3H8, DBP, CHD7, XRN2, FOXP2, PAX6, BRD7, STAT3, HEY1, FOXP1, HMGN3, SUZ12, NOTCH1, LEF1, SMARCA4, JUNB, DDX5, BHLHE40, JUN, BACH2, EHMT2, TRIM24, SOX3, MXI1, TCF4, BCL11A

Column: 41467_2025_61184_MOESM8_ESM.xlsx-RGC_TF_targets_in_Primary_Neu-target_gene
Genes (1176): SIRPA, LDHA, FAM184A, AMN1, TTYH1, NUP107, CRBN, OTUD1, POU2F2, ANXA11, HELZ, NTNG1, RNF187, ETV5, HNRNPF, HRH1, TFDP2, ITSN2, CCDC85A, PDGFC, GAB1, NR3C2, PEX5L, RPS6KA2, ARK2C, FAM161A, CPNE8, UBQLN4, KAT2B, PSD2, ZYX, ARHGAP32, PLS1, SNX25, PEG10, LDLR, SLAIN1, ZNF451, SNRNP48, PSAT1, MTERF1, WBP11, UBR2, KHDRBS3, MAPK14, TARBP1, CCDC92, TTC39B, INTS2, TRPC4, CHRNA7, STXBP3, STMN4, GNAI2, IRAK1BP1, GRIK4, PCGF5, RRAGC, SECISBP2L, BCL11A, BMI1, PRKAG2, LIFR, CDKL1, L3MBTL1, GSPT1, CDH3, MOB1A, RMND5A, MT-ND4L, SLC2A12, UBE2H, TAF3, GALNT18, TANK, DOCK9, HECW2, PTPRE, SYT12, MORC4, CERS6, EIF2AK2, DENND5B, C5orf24, SUSD4, STAT4, PDCD4, HIVEP2, PEAK1, NRN1, FCHO2, PRKCA, CYLD, UTRN, LRRC37B, CCDC85B, GRK5, PNMA1, PARP8, IRS2, PTPRS, CYP26B1, BRINP3, HNRNPC, DLGAP3, TJP1, SYN3, YPEL1, CDC42BPA, KIAA1549, ADD3, MTPN, SIK2, CCDC146, LAMB1, RALGPS2, CACNA1G, DYNLT2B, ATXN1, MAP3K5, ARHGEF12, PTGER3, ZC3H12C, RASSF3, PHACTR1, TEF, SPP1, RUFY3, KCTD1, SUPT20H, PTK2B, CCP110, SOS2, UNC79, SCYL2, EIF1, PER3, NT5DC1, EXOC5, COG2, MFSD11, HIVEP1, PRDM8, RASGRF1, BBS9, ARL5B, RHOT1, MAPRE2, PPARG, YARS1, MACROD2, THAP2, ZYG11B, EPM2AIP1, CLMP, TTC32, RAE1, ACADSB, PAPOLG, CCDC59, MTCH1, CCDC57, SNX32, BACH2, SESTD1, SRGAP1, FBXO34, SMAD3, CSTF3, UBQLN2, NFKBIZ, CHPT1, CALD1, CLOCK, ITGA6, USP25, KLHL32, YPEL5, MORF4L1, EPS8, DHDDS, HERC4, MT-ND2, CCNH, ZNF568, XYLT1, RNF149, PLXNA4, ADRA1B, GRIA4, HECTD2, NRIP1, HPCAL4, PRDX6, ADAM10, RASGEF1C, FUBP1, ZNF235, MBNL1, ATAT1, MBNL2, ZCCHC14, STIP1, TOM1L1, UBE2E1, KCND3, RORA, NAV2, PDIA5, ZHX2, ARMC9, TESK2, KCNH1, MAP7, CALCOCO2, NARS2, TSPYL1, HRH3, SUMO3, EID2B, MAP4K4, CEP57, NR1D2, LGR4, SAMD3, EXOC2, SEMA5A, PGP, PRUNE2, ATP2B2, CDK5R1, ADAMTS8, FEM1B, SLC25A28, UBR5, GCNT1, ARNT2, TNPO3, SMARCA2, H1-0, AP5M1, ZBTB18, MAPK6, GALNT9, HP1BP3, KAZN, TMEM65, AIDA, ST3GAL1, NF1, PSIP1, PALM2AKAP2, FSIP1, STAT3, PTPRO, ZNF207, CRACD, FAM53C, BLOC1S6, GAN, NUDT21, RIOK3, NDRG1, CYP46A1, SLC39A11, BCL11B, CACYBP, MARCKSL1, PNRC2, CCDC3, C1QTNF4, PPP1CB, CEBPG, EGR1, AMPH, CPNE4, TRAF6, TCF12, ARRDC3, TNFSF13B, DUSP6, ATP1B2, KLF13, GALNT7, EPHA6, PRICKLE1, SERP1, SMAP1, CDC42SE2, AFF1, SHQ1, ZBTB20, TOX, ACVR1B, CPLX1, WDR33, PAM, CLNS1A, TTC33, RGS20, RNF144A, SYNJ2, DPM1, SWT1, MPP7, SORCS2, FNIP2, TIAM2, TRAF3, UBA5, CDHR3, ACO1, N4BP2, LRRC8B, RUNX1T1, KANSL1L, GFPT1, SLC17A7, TMEM167B, TRNAU1AP, CRIM1, UBXN2A, YWHAG, DYM, ALKBH5, JARID2, LDB2, PHKB, EFR3A, LPP, DPP6, DNAJA4, GRM8, TMEM245, ZFPM2, SH3RF3, LGALS1, CYP2U1, STARD13, INPP4B, TMTC1, PTOV1, DDRGK1, NAAA, ADAM32, KANTR, TARDBP, MT-ND4, HLF, AKTIP, PHACTR2, TRAPPC5, ZNF638, ZBTB7C, DDX19B, BACE2, C9orf153, RAVER2, JAK1, DFFA, ADAM11, RIMS3, ARHGAP10, TCF4, GPC1, NAA35, PRKCI, SHPRH, HDAC9, BNIP3L, EFR3B, NEK11, RNF114, ETS2, SLC1A2, PRRT1, SLC4A8, TRIM22, HSPA4L, TNNT2, PCSK2, KIAA1671, HS6ST3, IST1, MAP4K5, IFT56, CAMK4, JMJD6, NPHP1, PPP6R3, RAB21, SPRYD3, FXR1, ZNF516, CFAP61, CTPS2, RSBN1, ZDHHC2, SESN3, RHOBTB2, PCED1B, TIMP2, SERTAD2, L3MBTL3, CNST, WWC2, RFXAP, KLHL4, MXD4, DNAJC9, SPTAN1, FAR2, SOS1, PLEKHA6, SLC36A1, TOR1AIP2, FRMD6, ETV1, USP11, FHL2, KLRG1, PDZD2, SEL1L, NR2F1, EEF1A1, C17orf67, IL1RAP, SLC35E3, NFIA, RHEB, COL26A1, SFMBT2, ZBED5, HSPA13, FMN1, PLEKHA1, HAVCR2, TSPYL4, PABPC1, RNF150, GIPC2, UHRF2, PLCH2, P2RX7, FAT3, CPAP, RNF130, EXT1, ZNF83, C3orf38, SSBP4, FAM171B, ZDHHC14, KCNMA1, PEA15, ZNF709, HIBCH, GCNT4, TIAM1, TSC22D3, TOP6BL, TRUB1, RTN4RL2, OGFRL1, ZNF654, POLR2J3, DCP2, PDE2A, CCDC50, ACACA, MSRB3, SKAP2, NAF1, PELI2, NDUFB1, ANKRD33B, COBL, CDKL2, KIRREL3, SERINC5, TMX4, CMTM8, SFPQ, ELK1, BEND6, RAP1GAP2, BANP, ENO1, PTPN2, MEIS3, INVS, ALDH2, CTNNA1, PPP2R1A, LCOR, SLIT2, RAC1, R3HDM2, ARC, SHC1, HMBOX1, AAMDC, SSBP2, FKBP4, DNMT3A, RAB3IP, MPPED2, FAN1, MATCAP2, EPHB6, EIF3E, NDST3, NUFIP2, ARL15, TOMM34, C12orf42, PIAS1, CDKN1B, ST13, GRID1, SESN2, MMP16, PDK3, ZNF518A, PDS5B, FAM107A, COTL1, UBQLN1, NR1D1, MTUS2, PGM2L1, ATAD2, ABHD13, VGF, NAPEPLD, PICALM, CDC14B, RFTN1, DLG4, PPP2CB, GNAZ, MICAL2, ETNK1, GSK3A, TOB1, PDS5A, ZBTB16, ANKRD13C, SDK1, RBM12B, RBL1, MAST3, SCG2, TUBE1, OSBPL3, G2E3, NSL1, NAA16, ACSL6, JAKMIP2, PPCDC, ARID5B, PURB, EEF2K, UBE2Q2, NEK7, ARHGAP25, NPY1R, SHC3, TENM4, SLC35F5, FAM151B, EML5, CRKL, NOS1AP, UBE3A, SNCA, FCHSD2, WWC1, E2F3, ABI1, YPEL2, RPA1, WDR19, P4HA1, RAB15, NPAS2, P4HA2, SLC6A7, CACNA1D, ABCD4, CLK4, KCNN3, PRKCB, TRIB2, PKP4, HNRNPLL, SLC35F1, UBE2W, TICAM2, MMP17, TTC28, LYNX1, SOX4, SETD7, INF2, ZNF704, ZFAND5, CSGALNACT1, QKI, ZNF407, PPAT, OSBPL6, RNF11, CDH20, CEP70, WASL, SCAI, RAPGEF5, SHROOM3, FIG4, KCNN2, SLIT3, NLK, PPP4R2, PRKCH, PRRC1, RNF112, COX6C, NREP, MCC, IRAG2, FAT1, BAG2, CCND2, C1orf115, CKAP2, LRRC37A, ACTR3C, DSE, FBXO33, DGKZ, PSD3, TLE1, NMT2, NAPB, ST3GAL6, RNF169, CEP128, CTNNAL1, HSPA1B, NDUFB8, SNAP23, PTPRR, CFAP43, MSI2, PLCL2, NR4A3, PCMTD2, ADTRP, LIN9, GULP1, TPK1, RARB, SULF1, MTMR10, NR4A1, PPIL4, LIMS1, DGKG, EWSR1, FSD1L, FRMPD2, NPTXR, LZTS1, PELI1, BET1, PPIL6, NCOR1, TYW3, PHTF2, AKNAD1, ADAMTSL1, TTC9B, CNN3, USP33, H1-10, SOWAHA, FAM78B, SIAH2, PLXDC2, NDFIP2, TEAD1, ZNF766, ZCCHC8, TCAIM, SCAPER, ALDH1L2, ANKDD1A, ECE1, SLC26A4, FSTL4, ADAMTS3, GSE1, XKR6, SLC4A5, RAP1GAP, ITGAV, CALM2, GIGYF2, UTP23, SNRPF, PDE3B, EBPL, MAPK1IP1L, LMO4, FAM131A, MRPS6, RBM15, METTL9, TLL2, DLG1, ANO8, MGAT4A, RBPJ, EPM2A, DUSP18, FAM13C, MYH9, ARHGAP20, RASGEF1B, HMGN3, SPCS1, HOMER1, KCNK1, RASA1, MAN2A1, RAD21, RASGRF2, ACVR2B, ABHD3, SGSM1, GPRIN1, RASGRP1, CHERP, TMTC2, SNX31, EXTL1, SEMA5B, SNCB, ZMYND8, TMEM160, YJEFN3, SYN1, GNA13, RYR3, FHL1, RPH3A, SPRED2, IDS, SCFD2, SCGB2B2, ZNF587, MAGI3, PCBP1, ATP2B4, FRYL, ARHGAP12, MYLK, SDCBP, PPP2R5A, PAFAH1B2, TERF2IP, TSHZ1, OSBPL1A, CDK17, PIN1, ZNF770, SEMA4A, B4GALNT3, PRKAB2, ATRNL1, SREBF2, AZIN1, FGD4, STX1A, ARHGAP22, HSPB1, ADCY10, APAF1, GPR137B, SYNE2, GABPB2, BMPER, SHOC2, USP45, RASL10A, BCAT2, MIDN, HTR2A, RAB8B, NIM1K, PGAP4, CDH11, C2orf69, KLHL29, NR3C1, SLC9A9, TSPAN18, HNRNPH3, PDZRN3, OXR1, NPDC1, USP43, DOCK4, NPHP3, CTBP2, TUBA1B, TTC39C, PBX4, PTGES3, RCAN2, PRPF3, PAG1, CAMK2A, NEURL1, RASAL2, SOD2, HSPA1A, POLR1D, TRIM14, CCDC62, PPP1R12B, IFI6, C11orf68, PAPOLA, RPS6KA5, SUGT1, BCR, H2AZ2, GOLGA8B, TP53BP2, MYO1B, NGEF, BCL2, KCTD8, RAB11FIP2, TSGA10, WDSUB1, BCAS4, RAB3GAP1, CIRBP, CCPG1, LEPR, CABP1, SMURF1, SESN1, MNAT1, CFAP70, WDR82, ARHGAP26, ALDH7A1, RSRP1, CWC27, R3HDM1, PSMG4, ICA1, LTA4H, EDEM1, SPIN1, NRP1, HSF4, MAP1LC3A, SORL1, XPO1, INTU, MOB1B, PTPRG, FAM199X, TRIM16, DNAJB1, PRNP, USP28, KCNH3, SPOCK2, MAPK1, DBP, TDP1, CORIN, LRRC58, CARHSP1, MAN1A1, AKAP13, G3BP1, ATP8B1, SMYD2, RPS6KC1, KIZ, USP6NL, PIKFYVE, TRMT11, ZNF706, GRAMD1B, ANKRD46, SORT1, SH3RF1, TSHZ3, CDH22, RGS6, ATXN7L1, THRA, ELAPOR1, PBX1, RTN4RL1, TRIM69, FOXP2, ZNF365, OTUD4, SPMIP6, NETO2, SAMD4A, NTM, TPD52, BAALC, CEP95, HES4, SULF2, MMP24, PRKCE, SPATA6, SEC24D, SLC38A1, DYSF, CPNE3, DYNC2H1, ZBTB1, PALS1, IQSEC1, ST6GAL1, SLC39A6, MICAL3, SRGAP3, CPSF6, CANX, RNF115, HSPH1, DNAJB6, ZDHHC13, MALSU1, TYRO3, ELOVL7, USP2, IKBKE, DTNA, PINK1, FHOD3, LYPD5, ACSS2, TRAPPC9, PLCB1, CNBP, LRP2BP, PCSK5, STOX2, LIPA, ABLIM2, MAP2K6, ACP6, TASP1, SRPK1, ID2, ARL4C, TUBB4A, SCN1A, XRN1, COG7, NDUFB2, MAST4, PCID2, UBE2R2, TESC, SUPV3L1, ZNF10, RBFOX3, PALLD, FAM89A, ITGA9, GUK1, PDE7B, RAPGEF1, MED13L, IGSF9B, ATP8A1, SEMA6D, HS3ST5, CREB5, FLCN, KCNIP3, UPP2, ERLIN1, TYW5, ZNF124, TAMALIN, CSRP2, ARL6IP6, EGR3, PLCXD2, WAC, HERC2, HYCC2, PRKG1, PHF14, PTEN, STARD9, SLC35D4, EML6, GKAP1, TRIM9, ADAM23, DNER, ANKRD12, LAMA2, NCOA1, LRFN2, KIAA2012, GDAP1, SMAD1, RAPGEF4, USP3, MPLKIP, PTPRK, FBXO21, PSMD10, ROCK1, GOLGA8A, ADAM22, NT5DC3, FER, CALCRL, CAP1, PCDH10, ACYP2, SATB2, NEK10, DLC1, BAG4, PACRG, LDLRAD4, ABHD10, FKBP8, EPB41L2, PXYLP1, CORO2B, MITD1, FANCC, NUDT4, SORBS1, UQCR11, PPM1K, GBE1, MTHFD1L, BBX, IGFBP5, ST6GALNAC3, GPRIN3, HGSNAT, ARHGAP15, KCND2, VTA1, BTG1, KIF13A, NOVA2, VAV3, SLITRK5, ATG7, FNBP1L, WSB1, NCOR2, APBA2, IRS1, COG5, ITGB3BP, PLXNA2, HOPX, CFAP54, LSM11, TET3, PLCB4, DSCAML1, SYTL2, GABPB1, KIAA1217, HAPSTR1, FAM117B, CFLAR, PRKAR2B, COL16A1, CCDC117, TRAPPC6B, ELL2, BMAL2, OSBPL10, MED25, PARD3, ANKH, ROBO1, GLCE, ATP10A, TMEM232, ST6GALNAC5, ARL5A, RPL37A, EFCAB13, CDK19, DNAJB4, CARS1, SERPINI1, DPYSL3, CDIP1, SMAD5, SPATS2L, CRYZ, LINGO1, SLC5A3, USP47, CREBRF, ZNF345, IWS1, KDM6A, CSNK1A1, PPID, CA11, DLG5, CDK14, PER2, DNAJB2, CRELD1, PPP1R10, COX19, MARCKS, PAPSS1, FRMD5, HSP90AB1, MAP4K3, LIN7C, DENND4A, DCAF10, FHIT, FLNB, MT-ND5, NUB1, RALGAPA2, MMD, RPL4, C9orf85, ERG, CPD, SETBP1, KCNB1, PLAGL1, CWF19L1, ALDH1A2, ZNF438, PTPN5, MARK3, ROBO3, ESYT3, GPX4, PRELID2, MPDZ, IFIT1, PLK2, TULP3, SPRED1, CES4A, SLC44A1
